Paper: PMC10253767
Gene lists read by software from the paper's tables and supplementary files (Rummagene). Names were converted to human gene symbols, whatever the organism studied; row order is not kept.

Column: ijms-24-09511.pdf-0-Genes; ijms-24-09511.nxml--Genes
Caption: Waltham, MA, USA. The placental mRNA abundances of the BA synthesis-related genes listed in **Table 4**  Primers used for the amplification of BA synthesis-related genes in human tissuesACOX2AKR1C4AKR1D1BAATCYP7A1CYP7B1CYP8B1CYP27A1CYP39A1CYP46A1CH25HHSD3B7HSD17B1SLC27A2SCP2YWHAZ aUbiquitin
Genes (16): ACOX2, AKR1C4, AKR1D1, BAAT, CH25H, CYP27A1, CYP39A1, CYP46A1, CYP7A1, CYP7B1, CYP8B1, HSD17B1, HSD3B7, SCP2, SLC27A2, YWHAZ

Column: ijms-24-09511.pdf-2-Unnamed_0
Genes (13): ACOX2, AKR1C4, AKR1D1, BAAT, CH25H, CYP39A1, CYP7B1, CYP8B1, HSD17B1, HSD3B7, SCP2, SLC27A2, YWHAZ
